Paper: PMC10996675
Gene lists read by software from the paper's tables and supplementary files (Rummagene). Names were converted to human gene symbols, whatever the organism studied; row order is not kept.

Column: media-1.xlsx-LSD-Genetic-changes-Gene
Genes (39): ARSA, ARSB, ASAH1, CLN3, CLN6, CTSA, CTSD, CTSF, GAA, GALNS, GBA1, GLA, GLB1, GM2A, GNPTG, GNS, GRN, GUSB, HEXA, HEXB, IDUA, KCTD7, LAMP2, LIPA, MAN2B1, MCOLN1, MFSD8, NAGA, NAGLU, NEU1, NPC1, NPC2, PPT1, PSAP, SCARB2, SGSH, SLC17A5, SMPD1, TPP1
